Source: Rummagene, which extracts columns of genes from supplementary tables. Genes are given as human symbols even where the study used another organism, and not in the table's order.

Genes (265): STXBP3, SCAF8, TNPO1, PCCB, ORC4, SLTM, USP4, MFAP1, FMC1-LUC7L2, RFX7, FCHSD2, PPP2R2D, BBOF1, ATP8A1, SSH2, GTF2E1, HDAC9, DHX16, SLF1, TAOK3, PASK, TRRAP, TET1, PTCD3, CNOT9, PRKCB, IST1, ZC3H6, TRAPPC6B, BRCA1, SUZ12, PRELID2, PSMD5, PTPRJ, STK38, KMT2C, TXNL4B, SETD2, MCU, OSBPL2, AP3S1, SNX13, PGS1, C1orf116, EIF4ENIF1, MINDY2, MBNL1, CANX, NUDC, LCORL, KLC1, ASAP2, NCOA1, UBXN4, CCZ1B, ST8SIA4, SDCCAG8, USP33, TMOD3, BRAF, PRKCA, DNM1L, ARFGAP3, APBB2, PSTPIP2, CNOT2, CD53, CD226, ARHGAP26, FAM13B, ATP6V1H, SKA3, CCDC91, MINDY3, ATE1, YY1AP1, PALMD, EIF4G3, TPM4, ZNF652, NLK, RNF38, BUD23, PRDM2, SPATA6, STRN3, SCAPER, NOP14, COPS2, CCDC7, PSMB1, MCTP2, RAP1B, PAPOLA, GFPT1, ITGB3BP, SMC1A, UBXN7, GLE1, MAPK9, NIPBL, PTBP3, DAAM1, WDPCP, MSANTD3-TMEFF1, NDUFA10, CFAP45, DNAJC2, SP140L, DNM3, NOL12, RAB5A, RAB2A, CAPRIN1, BCL11B, UBE2D2, CDKN3, HIF1A, TNRC6A, RBM33, WDR37, RANBP9, TRAPPC9, LARP1B, ATXN3, RAB1A, TADA2A, GNB1, CDK19, GSE1, ZMYND8, BICD1, LSM14A, TASP1, AP4S1, CCDC9, RBL1, SUCO, GNAQ, CLIP1, CSPP1, ANP32E, EPSTI1, SNX2, ARL13B, MRE11, PEAK3, BRWD1, UHRF2, ATRX, CDC42BPB, UXS1, LRBA, DCAF5, MIER1, UGP2, SIPA1L1, ANKIB1, TASOR, VPS35, TOP3A, CRAT, SEC11A, ZNF91, XPO1, ZNF426, GSK3B, CENPK, MCTP1, RBM39, MTDH, ZNF512, CHD6, SRSF1, UTRN, ME2, KMT5B, R3HDM2, ZNF124, GDI2, CELF1, ROCK1, IKBKB, CALD1, CLHC1, RPRD1B, DHDDS, CSGALNACT2, TIMMDC1, USP6NL, STIM2, FAM228B, RNF168, DEF6, PTK2, PPIL4, RBM23, MPP7, RAB3IP, MYO9A, VMP1, ARHGAP10, VAMP3, RNF217, BRF1, EFCAB13, NOL10, RGS10, RPS6KC1, PNRC1, ERP44, ARHGAP32, TRNAU1AP, PPP1R7, DCTN6, ZNF680, PCM1, MMRN1, RELL1, WDR44, CRACD, CDKAL1, ADAMTS6, PNPT1, SLC30A5, BIN2, MAN1A2, WWC3, CCAR1, MTRF1, USP49, PICALM, TLK1, ZNF85, PSMD7, PAWR, PSEN1, RCAN3, PHC3, RSL1D1, SHQ1, METTL15, FARS2, CNN2, CAMKMT, TXLNG, SLAIN2, SEPTIN11, MAP2K4, NBR1, AGGF1, POLB, PTGES3, KATNA1, TRIM37, ADAM17, GSR, SLC45A4, PTPN12, IQGAP2, PAK1, DEK, FKBP8, ABRAXAS1, TRA2B
Column: Table1.xlsx-Suppl_table_S1_STEMI_vs_Ctl-Unnamed_7

Genes (261): MDM2, CDKN3, USP49, COP1, BRCA1, ATE1, RFX7, ARL13B, DCAF5, ME2, SSR1, PGS1, ZNF426, STXBP3, TRNAU1AP, MYBL2, AP1G1, SKA3, AKT3, PSTPIP2, ASAP2, CANX, MNT, ZNF483, RELL1, SH3GLB1, ZNF638, YWHAE, GSR, GNAQ, SLTM, TRIM58, ZC3H14, UBXN4, PTCD3, CSPP1, TLK1, HIF1A, PLCG2, ANGPT1, RNF149, HDAC9, ROCK2, FARS2, PACS1, ZNF85, TAOK1, NEDD4L, PAN3, ERP44, AEBP2, ACTR6, CFAP45, OPTN, BANK1, EIF4G3, EPS15, RPS6KC1, IKBKB, TOP3A, AARS1, UXS1, ANKRD36, CCDC9, ASAP1, NPM1, PPIL4, NIPBL, VPS35, SIPA1L1, DENND4A, SP140L, RGS10, UBAP2, SUZ12, PPP1R7, NSD1, STK38, PTPRJ, BRF1, MRE11, C1orf116, RPRD1B, WDPCP, USP33, TRIM37, ZNF512, PCED1B, TNPO1, TXNL4B, ADAM17, MINDY3, SEPTIN11, RBM33, RBM23, RNF217, ZNF292, EIF4ENIF1, PSMD5, VAPB, EYA3, CSRNP2, PRUNE2, TIMMDC1, ST3GAL3, METTL15, NUP153, TASOR, MIER1, PAPOLA, SSH2, GPR107, TOP2A, PDIA3, PNRC1, DNMT1, UBXN7, DEK, ARCN1, CHD2, PTPN7, MFAP1, ZC3H6, TMEM164, GTF2E1, PASK, MCU, LONP2, NAPG, BRWD1, ERBIN, DNM3, RSL1D1, GNB1, LARP1B, ARFGEF2, UHRF2, NUP54, SNX2, PDHX, MTRF1, CDC73, RNF168, MARK4, AP3S1, CALD1, DAAM1, VMP1, CSDE1, ST8SIA4, CARD16, CHD6, SMC1A, NCOR2, TPM4, YY1AP1, NUDC, MBNL1, KHDC4, SGMS1, ARHGAP10, SLF1, SUGT1, TGFBR2, PDCD10, MAPK9, PICALM, NIPSNAP2, PCCB, APBB2, ATRX, SCAPER, TCEANC, IQGAP2, AGGF1, USP7, NOP14, N4BP2L2, ERICH1, IL27RA, PHF7, TAOK3, PRUNE1, TEX9, SLC45A4, OSBPL2, PTK2, HIBADH, PTPN12, COPS2, TRAPPC6B, KHDRBS1, ATP6V1H, FAM228B, MTDH, CNN2, BIN2, RAB1A, TTC1, STRN3, SEC11A, IFT46, WDR37, RBM5, DCTN6, PCSK5, KMT2C, OXR1, LSM14A, RNF38, TPM3, GATAD2A, ABCC4, GSE1, ZNF236, STK39, BUD23, APC, RAB2A, CDR2, ANP32E, PAK1, LRBA, DENND4C, LCORL, HOOK3, PIAS2, YME1L1, SYNRG, FLI1, TLCD4, TRAPPC9, ZMYND8, PRKCA, CCZ1B, SNRNP48, UTP6, UTRN, DHDDS, CDK19, ZNF680, CENPK, UGP2, LTBP1, PRKAR1B, BBOF1, MSANTD3-TMEFF1, RANBP9, NCKAP1, RCAN3, POLB, CSGALNACT2, KATNA1, DNAJC2, STK24, KDM1B, PRKCB, CD226, DHX16, RELB, PPA2
Column: Table1.xlsx-Suppl_table_S2_NSTEMI_vs_Ctl-Unnamed_7

Genes (255): VDAC3, BIN2, PRRC2C, UTRN, MYBL2, STK38, UBE2Q2, RSRP1, USP45, UBE2K, SPPL3, RUFY1, ACTR10, ROCK2, SRBD1, HIKESHI, ZNF652, GOLM2, GSDMB, SLAIN1, TBC1D22A, UBAC2, AEBP2, ARFGEF1, WIPI1, EYA3, ARB2A, CHD9, ELMOD3, ATP8B1, IQGAP2, TRIM58, HECW2, ERP44, ME2, BRAF, TBCD, ROCK1, KHDC4, PPA2, RBM33, TM9SF2, GLS, OSBPL1A, PSTPIP2, TMEM165, DEK, GPBP1, DPY30, USP33, PRR5L, TRMU, PTBP2, BANP, TMEM87B, ST7L, ZNF827, RAB27B, UGGT1, FCHSD2, GSAP, CDKAL1, DCUN1D1, RASA2, SOS2, SEC62, MANBA, ZFR, ATRX, ZCCHC17, CNOT8, CAMK2G, DNM3, ZNF483, NCOR1, KLHL2, RDX, CCAR1, KLRK1, ACAP2, NCOA1, ACTR6, ASXL2, PPP5C, MRE11, PSEN1, PPIL4, MCCC2, MAST4, MNT, SKA3, SCAPER, ZNF451, CDC5L, NDUFS4, NDE1, CLK1, NEK1, XPO1, SMARCC1, BRD10, MBNL1, AKAP7, LYPLAL1, PILRB, ITGB3BP, CSRNP2, SAFB, RNF111, KDM1A, PRR4, POMT1, ZC3H4, GON4L, FOXK1, PPM1B, TOP3A, CREBRF, GCLM, MATR3, TTC39B, SUSD1, PHIP, TRNAU1AP, KMT2C, ZCCHC7, OXR1, VAV3, NFATC2, RANBP2, ITPR1, ARID4B, ARIH2, OTUD7B, MDFIC, CLNS1A, PRDM2, PALS1, PCCA, ZDHHC4, AKR1E2, LTBP1, CCDC102B, APLF, DNMBP, ARCN1, ETV6, CELF2, MCCC1, DCTD, PDLIM5, TTC7B, PAPOLA, ERICH1, RICTOR, LZIC, EIF4G3, TRPM7, TLK1, PTCD3, SUZ12, ATF7IP, PCM1, AHCYL2, NEDD8-MDP1, GARS1, BANK1, LCORL, ASH1L, PIP4K2A, ELP3, ST6GAL2, RNF38, OGDH, CSPP1, CHD2, SATB1, UBAP2, PSMD7, DDX17, ANP32B, CYLD, C2CD5, RIC8B, ATXN7L1, POLD1, PTGES3, LYN, EXOSC9, HOOK3, PPP3CC, STK39, SYNRG, FAM117B, WIPF2, UBR5, CNST, DNMT1, PALB2, FBXL3, LONP2, STRN3, WDR20, ANO2, ATP6V0A2, PABIR3, GNB1, SMARCD1, ARID1B, TNIK, RAB5A, TATDN3, IL6ST, CHD6, FNDC3A, TPM3, ARFGEF2, ANKHD1, NCK2, PAPOLG, SENP6, PRKCE, ANKAR, CEP250, PTPN12, CMPK1, ZC3H6, CEP162, PNISR, UBN2, DNA2, SECISBP2L, EPSTI1, PRKRIP1, CEP128, CNTRL, CTDSPL2, MCTP1, NUP54, PPM1A, BMPR2, BARD1, NEDD4L, IFT46, CCDC91, PTPN7, ARPC2, MIX23, MARK4, CDC73, NPM1, NMT1, SEC63, CCDC90B, CEPT1
Column: Table1.xlsx-Suppl_table_S3_STEMI_vs_NSTEMI-Unnamed_7

Paper: PMC13649466
